Paper: PMC5245123
Source: Rummagene, which extracts columns of genes from supplementary tables. Genes are given as human symbols even where the study used another organism, and not in the table's order.

Column: GEPI-41-108-s003.xlsx-Table_S1-gene
Caption: Tables S1, S3, and S9  Click here for additional data file
Genes (178): TNF INSR ABCC9 EDN1 NFKB1 CPSF4 NDUFV2 TGFB1 NDUFA3 RETN FCER1G ADIPOQ COX8A UQCRC1 ATPAF1 ADRB1 DCN APOC1 UQCRC2 CCN2 MMP9 CAT NDUFA5 HIF1A NPHS1 ATP5MC1 SERPINF1 SOD1 ABCA1 PCSK9 ATP5PD LIPC NDUFC2 LEPR PON1 LARP4B NDUFS7 COX5A FASLG NPY2R AGT CNDP1 LCAT NDUFA9 IDI2 ATP5PF NDUFA8 ATP5PO COL4A2 SLC2A1 SDHD VEGFA ADRB2 IGF1 AGER ATP5MF SORD MCAT AKR1B1 COX7A2 NPY1R UQCRH HSPG2 AXDND1 NDUFA12 NDUFA10 PRKCB HMGCR PDGFB SPP1 COX4I2 ATP5MC3 COL4A1 BDKRB1 HGF CYP11B2 GAPDH PARP1 ITGB3 NPHS2 FAS VDR DMAC2L KNG1 IL6 ATP5F1D SERPINE1 MMP2 PPARG SDHC ATP5IF1 NDUFV3 APOM TIMP2 CCN4 APOA5 POMC ATP5F1B IL1RN ATP5MC2 COX6B1 MFGE8 ATP5PB NDUFAF1 UQCRFS1 CASP3 SOD2 APOA4 APOA1 TGFBR1 IL1A COXFA4 NDUFS4 ITGA2 TRPC6 ATP1A1 VPS13B MTSS1 NDUFA6 COX7A2L PTGS2 ATP5F1C SMAD3 NPPA NDUFS5 APOC3 NDUFB5 CYBA NPY APOC4 TGFBR2 UQCC1 IRS1 APOB APOC2 NDUFB9 BMP7 NDUFA2 REN UCP2 UQCRB ADRB3 LPL SDHB CRP ACE EDNRA MC4R BDKRB2 FLT4 CXCL12 COX6A1 GDF9 COX7A1 CASP7 UCP3 COX6A2 MBL2 ATP5F1E NDUFS1 AGTR1 FN1 NDUFB6 ATP5F1A ICAM1 IL1B UCP1 CETP HPSE FLT1 NOS3 NDUFA7 LEP LDLR PTK2 NDUFB10 NDUFS2 NDUFB2

Column: GEPI-41-108-s003.xlsx-Table_S3-gene
Caption: Tables S1, S3, and S9  Click here for additional data file
Genes (976): BNIP3L ADAD1 VCF1 DRAM1 TMC4 PLAAT5 ZNF415 MARCHF3 DFFB ASXL2 MAP1LC3B2 BASP1 SIM1 PMS1 SPTBN5 UBA5 TMEM50B PNPLA6 POLE2 CCL28 ATP13A3 WT1 ESRP1 NLK C8B FGF2 GLRA1 JKAMP ZC3H3 CDK10 MRPL4 IPO11 PFDN1 DET1 CEP104 SLC9A3 HTATIP2 GSTA5 AIMP1 NEU2 FGF17 KRABD3 KLK5 TTYH3 RINT1 EEF2K MNAT1 RFX7 GBF1 SLC17A8 NPHS1 LCA5L SLITRK6 CPEB4 RALGPS2 C10orf67 SCARB2 CLEC3B EFR3B STK11 SLC11A2 GAB1 FCAR MAP2K4 SCNN1A WNT2 ACBD6 SEMA4B ALOX15B KNG1 ZNF585B NNT CLEC1B PEX2 CTSV MRTFA NIPSNAP3B USP45 KRT78 CEP44 F2RL2 UBE2G2 KRT72 FBP2 HRH4 RFTN2 GSDME SYNPO2L VTI1B STAT6 RPRD1B TMEM87B CR2 IMMT NMI THOC7 PER3 SLC2A1 YBEY VPS26C RABGEF1 TMEM120A CECR2 NFIC SOS1 DDR1 AFM CSNK1E FAM174B OPTN TRIM25 C1QTNF2 VSNL1 HMGCS1 IMPG2 TAOK1 MRPL14 QSOX2 HEBP1 PCNP CCDC18 NAA16 KAT5 NUS1 MYO7B OSM MMP9 ASS1 PODXL SFRP4 MKLN1 GOLM1 C2CD3 PABPC1L MRPL48 MRC1 DCAF13 PPP1R16B PICK1 ARMC7 ADPGK THEMIS CCDC125 KRT27 MOB1B HDDC2 SENP3 RNF115 CDK8 SERTM1 ZNF107 GSN LRRC2 GPR107 MAGOH ATF1 MAST3 PHKB CFAP206 MYO1F ZFP28 CDKL1 FAM168A CD2AP MR1 ZNF610 CATSPER4 SUSD6 GRK3 PSMD11 DOLPP1 CEP57L1 WNT4 C8orf74 DECR1 HADHB ERGIC2 TMEM63A MMP3 PBLD TSHZ3 ARMC3 IFT80 IQCB1 DCPH1 ATMIN CRK HAP1 NEK6 CLIC6 TYR HCN4 SYN2 MPPE1 ETNK2 NFATC4 SLC35F5 DCLK3 AMD1 ZNF620 GUCY1A1 RAB5A ZNF345 SLC7A8 PEX3 SNRNP200 FABP2 FAM151B HLA-DOB GABRR2 AGXT UGP2 GMNN LHFPL4 KCNJ13 ADGRB1 GTF2H3 TCL1B TNS2 SHC2 CPSF2 SLC10A1 TAF9 RAD51 PCK1 HSPA12B CACNA2D2 MAP3K10 RHBDD1 SIX4 MYOC FAM117A BOLL SIGLEC6 CDH11 MAPK8 TOMM20 CACNG8 FAM234A ZNF697 STEAP3 PDGFRA IFT27 STAM MIA2 STX3 ACSL1 FBXL4 GABRA2 BSPRY PSMA8 F11R LPIN2 VAPA IYD GNRHR LEF1 LRRN1 NCDN MKKS SLC25A17 NIBAN3 FAM20B LGI2 TRAK2 ZNF594 CIAPIN1 UHMK1 PON3 DONSON ZNF569 RP1 UFD1 LARP4B KANSL1L SEC16A FAM3B FBP1 TXN2 IARS1 IL31RA RMND5B RAET1E OSGIN2 LCP2 TBC1D22B ZNF490 ALDH3A1 SLC27A2 EEIG2 NLRP7 CERS4 RMC1 ASPHD2 PLA2G15 TEP1 IFT52 UGT1A1 CLCA4 THG1L GPR88 PNLIPRP2 KDM4A IL17F MAPT PTPN7 PYGL COG1 F2R NIPAL1 SLFN11 SRI ZFYVE26 NAPG MAPK9 NUDT6 PYY POPDC3 SSC4D MMP20 RIOK3 PALB2 MSANTD2 COL5A3 ELAC1 LAG3 CREG1 TDO2 ZER1 COL6A2 DRC10 GBGT1 VRK2 SZT2 RHOBTB2 BLZF1 PSPH CPSF6 ACY3 IQCK PSMB9 APBB1 SYT10 LRRC56 RASD2 NTPCR DERL1 SLCO4A1 TBC1D5 AP3S2 NTAN1 HMOX1 EPC1 DUSP10 LIMS1 HSP90AA1 TVP23B IPPK IL22RA2 HHATL SLC22A12 RNF168 STK25 PFKFB4 SLC38A6 FAM177A1 SREBF2 BRMS1L MAPK8IP3 ARHGAP35 INPP5E DESI2 CENPM C1QTNF7 CD207 PTPRH TTN NEDD9 NDUFB10 UXS1 MBOAT7 EHMT1 PGBD5 SUV39H2 MRPS35 EGLN1 ITGAL ATP11B SINHCAF SLC31A2 TXN DDX56 SPACA3 EMCN ATPAF1 PNKP TCIRG1 XPNPEP3 SACK1F NCAN C22orf31 RALGDS S100Z GOT2 SLC38A4 ZNF816 PRRC1 ITGB4 MTFMT KIF1B GPER1 KLHL30 PLAAT3 TMEM65 LMLN ITM2B REV1 ZP1 ACP6 FOXN2 CENPO SPATS1 KRT71 MC2R POMGNT1 KLHL27 SEL1L2 CMSS1 ZNF84 HTR7 TXNRD1 ITPKC OR52L1 DDX10 BAG3 CHI3L1 EPN1 ADAT2 CMKLR1 NT5E SYCE2 SLC30A6 CIITA TRPC1 SMC2 PHB1 ATG16L1 TMEM52B ADAP1 TMED3 CCL25 CHRNB1 BDH1 POLQ TLR3 RGS21 ACADSB ABHD2 GABRG1 CCDC186 KLHDC4 RTCB CFDP1 AMFR PPFIA3 DCP2 P2RX7 SPINT2 NT5C1B BNIP1 EPHX1 CDH26 SPMAP2 RTEL1 NR3C1 RBM6 VCL CDH22 SRCIN1 MS4A5 CBY2 TAB2 RGS5 PRRX2 LRP4 TDRD9 PPP1R13L TRIM58 CYP2R1 WDR43 MIB1 ZNF667 REXO1 DYNLRB2 PPP1R17 VPS36 H6PD RNF24 CCDC69 SLC52A3 CAGE1 TNIP2 GIGYF2 ZFAND4 TNIP1 FAIM2 CNOT3 PSMC1 CBX1 CCDC63 FILIP1 CRTAP SPRYD3 PXK BICD2 DNAJB13 ADCYAP1R1 CLASP1 SUCO KLF3 FANK1 ADAM2 UGT8 STYX C21orf91 MEAK7 BTN2A2 GNE TOM1L1 ANKRD22 C1orf52 SLCO1B3-SLCO1B7 SLC24A5 DNAAF4 SOCS5 UROS DRC4 TP53INP1 B4GALT7 PODXL2 DGCR2 SPNS2 ZNF91 MOBP ENAH IRS2 TMEM229B HOXB3 TSPAN12 TRAK1 SULT2B1 MAPK1 HS6ST1 NUDT3 ZNF429 UBE3A FKBP10 IRX1 DEPDC1B TBC1D10A RBP1 SIL1 ADGRL4 SLC17A1 SNAPC3 YPEL5 HEMK2 TTI1 ZFP69B TSPAN18 FBXO16 MIMS1 EAF2 NOL4L USH2A STRA8 NDUFB2 CTNS NT5DC1 ZNF793 KLF5 FBH1 LRRC23 PPA2 NUP160 SLC35D2 SVOPL RHOT2 ASB4 PSD CRELD2 ARHGEF2 SCIMP METAP1D MYRF PDGFB POGLUT3 TDG EFHD1 FGFBP2 SEH1L GTF2A1L CALCOCO1 CALU PAICS ARFIP1 AGR3 SAV1 ASAH1 INTS8 MS4A10 FBXO21 CAMKK1 ZBTB17 CNRIP1 DNALI1 SLC6A19 CCNP APLNR GJB6 NCAPD2 SLC4A8 UBXN2A SCD ZNF22 ESM1 COL7A1 PPIG TIMMDC1 RTTN ZP4 EIF4B HYOU1 SSR3 RAB3IL1 HIGD1A ZNF568 PPP6R2 NLGN2 ASH2L CD274 RSPH6A NUP153 CCDC32 ERICH6 SLC22A8 TEX36 NUCKS1 XPNPEP1 GGT7 PCCB YWHAH ARHGAP29 ZNF16 ACOX2 POMT2 PLEKHG4B BRCA2 STRA6 CPNE7 FOXA3 THAP8 LRRC15 NARS2 SPNS3 CD200R1 DAGLA DBF4 SPESP1 RRH TMPRSS5 ERP27 ELAVL1 CHD8 ENTHD1 SLC26A1 DPY19L2 PARS2 MED24 USP16 KCTD7 RCC2 PIWIL1 WDR3 NFATC3 JAK1 EPC2 SMIM3 TRIM10 WIPI1 BTN3A1 IL5RA TRANK1 FBXO22 SELENOF RAB15 IFT43 ZBTB40 GLOD4 YWHAE FAM180A ZNF559 HEATR1 NMNAT3 CFAP300 NMBR YKT6 UAP1 SNRNP48 LIPN EXOC3L2 TJP2 TTL BMP2 SFXN2 HNF4G QPRT ADH1C GRHPR NDUFAF7 SIRT2 OSCP1 DHX9 SSU72 APAF1 ADORA1 MARF1 VAMP5 RRP8 CFAP90 GTPBP10 RFFL ELP4 GPR4 RIPOR2 ROBO4 MAP6D1 STK17B MMP25 KLHDC8A PRKACB OTUD6B CHD7 RC3H2 DDX19A KLHDC1 ZNF615 MX1 PDLIM4 RAP2A IL27 TSLIG3B TFAP2B RNF207 PTTG1 PPP2R5A HSF5 DEUP1 RDM1 OTOP3 CLEC4E ZNF468 CTNNBIP1 CREB3L3 F2 COXFA4 RIMKLA NLRP13 DLG4 GSTO2 E2F3 COX16 CHRDL2 UNC5A USP47 AK3 SBK1 UGT2A3 MMS22L TDRKH HNRNPL RIC8B PDZD8 PKP1 EZR NUBPL ZNF224 GSR CEP170 CBFA2T3 AKIRIN1 TASOR2 STXBP1 OTOA RGS8 OTUD3 CBX7 DYNC2I1 UGT2B7 CCHCR1 CYP11B1 FBXO10 RPS6KC1 EIF5B APC DMRT3 FXYD5 TBC1D9B PHF13 PPP3R1 NANOG KITLG POLDIP3 DSPP PI4K2B TSPAN15 PDCD4 NAT2 EP300 LPXN CACUL1 TGDS LGALS4 FAM222B FSD1L ZBTB37 CNGA3 MICAL1 ODAD3 VASP SIRPG CRISP3 AXIN2 TGFBRAP1 ZNRF4 STYK1 PIGK IL20RA PPP1R13B CHAMP1 BEST3 SLC6A4 TDP1 CYB5A ECHDC1 PLSCR1 LETM2 LIPK ABCC3 LMTK1 SCAP LY6G6C EPS8L3 SCRN1 WHAMM SEMA4A PSMD12 DUXA THOC1 SMG7 ATL2 KRT7 ZBTB1 VPS26A OGN RAB2B CASP4 METTL15 CALML4 OR1I1 GDPD1 STK35 CNOT8 DNAH12 FGD3 LRRC4B CFAP410 STAM2 CEP295 SLC43A2 CTPS1 WBP4 TRIP11 BPIFB1 PCP4L1 ZC3H11D ITGB6 DHX38 BEST1 NUMB ZNF772 SPNS1 SNX2 C2CD2L PPFIA4 CD2 NFE2L3 RAVER2 CTSF SAXO5 PEX11G DENND6A FBXO2 CSNK2A1 RBM44 UBQLN3 TMEM204 FBXO11 TMEM170B VARS1 ANP32B CYB5D2 ODC1 SLC25A27 NCBP2 TFDP2 LETMD1 PCMTD2 SPATA33 ITGB1 IFT74 CRLF1 RHOU KCNE1 WDFY1 GP6 LRGUK ENOSF1 RALGAPA1 BCAS4 NECAP2 TYW1 POLR3B CEP19 ASB1 PLCD3 PLEKHM3 UCK2 ALPK3 MRPS18A SLCO2B1 PLTP STK17A ZNF70 TREML4 BTD RNF13 EIF4E2 FIGN SCAF8 DPT CCDC136 NUP210 RAPH1 CARD8 ARHGEF15 DNAJC5 CINP SLC35B3 PIAS1 UPF2 TTLL12 TTC17 SEMA3F ESR2 MIEF1 SLC2A3 PGAP6 REPS1 APOBEC1 HAPLN1 FOXN1 PTGIS SEC23A ITPRID2 TNIP3

Column: GEPI-41-108-s001.docx-1-Gene
Caption: Supplementary Information  Click here for additional data file
Genes (21): CRP AGER FASLG VEGFA ABCA1 LDLR PDGFB AGT APOB CCN2 TNF INSR FLT4 CETP TIMP2 NDUFS4 NPHS2 SLC2A1 UQCRFS1 EDN1 COL4A2
